Paper: PMC3718634
Gene lists read by software from the paper's tables and supplementary files (Rummagene). Names were converted to human gene symbols, whatever the organism studied; row order is not kept.

Column: v1.xml-Table_1-Gene
Genes (22): BMP4 CA9 CDH3 CLDN1 CLDN2 ETV4 FABP6 FKBP10 IFITM3 KRT23 LCN2 LGR5 MMP7 PTP4A3 S100A11 SLC6A14 SLC7A5 STC2 TACSTD2 TGFBI TNS4 WNT2
